Gene lists read by software from the paper's tables and supplementary files (Rummagene). Names were converted to human gene symbols, whatever the organism studied; row order is not kept.

Genes (12): ENTPD1, ITGA1, CD69, HAVCR2, TIGIT, CD27, KLRG1, CTLA4, CD28, IL2RB, KLRC1, TNFRSF4
Column: jitc-13-1-s002.pdf-0-Tn; jitc-13-1-s002.pdf-0-Tn_1

Paper: PMC11749218
